Source: Rummagene, which extracts columns of genes from supplementary tables. Genes are given as human symbols even where the study used another organism, and not in the table's order.

Genes (22): HLA-A, VEGFA, NRARP, NDE1, HNRNPC, LYZ, CEBPB, RPS15A, CKB, B2M, H4C11, JUN, HES6, SERPINE2, CHI3L1, CDK2, HES5, HAT1, ACTA1, TSC22D3, PSMB9, HNRNPM
Column: ENEURO.0256-16.2016.nxml--NAc
Caption: to curate and identify potential gene targets in mice and humans. As shown in **Table 1**  Ethanol-induced changes in NFKB/REL gene targets in mouse brainNFKB/REL targets (IPA)ANXA6CCND1CCT3CDKN1ACINPCX3CL1DNTTIP1EDN1GADD45GHES6HLA-AHMGB2IRF3JUNNFKBIANRARPPRKCZSLC41A3SMAD3TSC22D3TXNIP

Genes (32): CEBPB, BCL2, SORBS1, TGM2, KCNK6, HMGA1, HNRNPM, SDC4, PTGDS, HLA-A, B2M, BNIP3L, SRF, PHGDH, LYZ, H1-2, HES5, H2AJ, PRKACA, ANXA6, LGALS3BP, TXNIP, PPME1, PSMB9, HNRNPC, TSC22D3, EIF4A1, JUN, NDE1, FAF1, HES6, NRARP
Column: ENEURO.0256-16.2016.nxml--Unnamed_3

Genes (21): IRF3, JUN, SLC41A3, GADD45G, CCT3, HES6, CCND1, PRKCZ, NRARP, EDN1, DNTTIP1, ANXA6, TSC22D3, CX3CL1, SMAD3, CDKN1A, CINP, TXNIP, HMGB2, HLA-A, NFKBIA
Column: ENEURO.0256-16.2016.nxml--Unnamed_5

Paper: PMC5086799
